Paper: PMC8615177
Gene lists read by software from the paper's tables and supplementary files (Rummagene). Names were converted to human gene symbols, whatever the organism studied; row order is not kept.

Column: biomedicines-09-01499.nxml--Disease
Genes (5): ATXN1 ATXN3 ATXN7 CACNA1A TBP

Column: biomedicines-09-01499.nxml--Causative_Gene
Genes (6): ATXN1 ATXN2 ATXN3 ATXN7 CACNA1A TBP
